Paper: PMC11949018 (part 4 of 4)
Gene lists read by software from the paper's tables and supplementary files (Rummagene). Names were converted to human gene symbols, whatever the organism studied; row order is not kept.

Column: jciinsight-10-187172-s028.xlsx-Supplemental_Figure_6-Unnamed_7
Genes (1949): GAN, GADD45A, SLC30A9, FOXN3, TULP4, FANCD2, DRP2, ZNF512, CACNA1C, PMP2, RHOU, DMGDH, RBBP8, NCOA7, EPB41L5, GLIS3, STUM, SYT4, ELAVL2, SLC26A4, ENPEP, SECISBP2L, FERRY3, BAG4, ROBO1, BCL2L14, SMAD2, MAP4K4, HNRNPK, SERINC1, BACH2, LARP4B, WIPF2, TBC1D15, GPAM, PSMD10, GMFB, NNT, CCPG1, GNG2, OSBPL2, RABL3, OLA1, ATP11C, LDLRAD4, MTMR2, PABIR2, KDM5A, MAB21L2, CACNA1A, ENPP6, CADM1, DLC1, CRKL, CCDC25, MEGF10, ODR4, SETDB1, SALL1, ASB8, BRMS1L, ANLN, NCAM2, NRAS, AGFG1, FBXL2, PANK3, MPZL2, TSPAN6, BICD2, NADK2, DNM3, ZMYM4, THRB, STXBP5, RPP14, MTHFD2L, PPM1E, KLHL42, SORCS3, LIN54, TSC22D3, CDK17, IPO5, PAG1, CEP44, MACROD2, EPB41L4B, TIAL1, SYT6, NID1, TFEC, GOSR1, NFATC2IP, USP10, IL1RAP, PAPOLA, FAM81A, TLK2, DAZ1, SNX1, TEAD1, CIPC, STRIP2, KLHL1, ZBTB6, SEMA3A, ATP8A1, ARHGEF12, TMEM245, TOR1AIP1, MMUT, GABRA4, EIF1AX, CDK19, NAP1L3, IPCEF1, IPO9, IRS2, ZNF608, TMPO, DIS3, CTDSPL2, NRIP1, STK39, PPP1R2, PLBD2, NEK1, ATG12, GIT2, PPP1R3A, AFF3, WDR26, FDX1, SPOPL, MAPK8, ABCA1, TGOLN2, ABCB10, CDK14, FUT4, COX7B2, STXBP4, MTMR9, RBM7, IGF1, MFSD6, CD109, TMEM97, KLF3, DIPK2A, ERMP1, RBFOX2, CTNND1, APOBEC3H, OLFM3, BNIP3L, PABIR1, CPEB1, FGF5, GSE1, RNF144A, LPIN2, SMURF1, PAPPA, PPP2R1B, SUGT1, BCL11A, LNX2, ZNF326, MLEC, LRRC1, OSBP, CHIC1, ARPC4, RAPGEF5, MBP, TNFRSF19, PABPC5, ZNF609, TOPORS, MAPK1IP1L, THBS1, TSC1, PCDHA10, KCND2, PTPN13, IFT80, JAKMIP2, ARHGAP29, RNF125, RPL7, ZNF721, PDE11A, IL12A, STC1, SUDS3, RNGTT, S100PBP, PRELID3B, TOP2B, KHSRP, RC3H1, MSH2, B3GNT2, MCPH1, SLC6A14, CCDC50, NFAT5, GJC1, PER3, BRCC3, ENAM, ZMAT1, MAGI2, GCC2, TOB1, TRDMT1, MTHFD2, TAFA2, HPS5, KLF9, PTGFR, SCP2, ACOX1, CREBZF, CXCL1, SLC38A1, ANK2, ASF1A, CUL3, PTGR3, MOB4, AKAP5, THAP6, ARLN, CHSY1, FZD4, CUL5, NKRF, RAD21, LGALSL, DCUN1D1, PCDHA11, FLRT2, UBA5, KLHL20, SLC7A2, ANKRD28, POU3F2, AQP4, FGF1, RBM25, NAP1L1, CENPW, TMEM135, CPM, F11R, SERTAD2, PCSK2, SSX2IP, AP4E1, AP1S2, EPHA7, ZFX, ZNF605, PPM1A, AMMECR1L, CITED2, DOCK3, EPS15, KLHL28, CRISPLD2, ITGB1BP1, POLR1F, SLC1A2, BCL11B, XK, MBD2, TP53BP2, TMEM242, NOTCH2NLA, DDX17, CD47, NKTR, BCAP29, CEP68, CLCN5, PTK2, POU4F1, SENP6, USP37, PBRM1, ARCN1, ZNF518B, SASS6, MEST, RAB10, PAXIP1, BRCA1, UBE2G1, MSTN, SMCR8, CNOT4, CLDN1, TSTD2, RMI1, RECK, TWF1, BMPR2, TCF21, CREBRF, ZC4H2, C21orf91, MOSPD1, UBL3, EAF1, ID4, TTC33, MARK1, DGCR2, SRSF5, EN2, ATF2, BLTP3A, EBF1, RAC1, ITGA2, RGPD5, MME, CAPRIN1, ASPH, LYRM1, EDARADD, DENND10, MTPN, ZNF417, SENP1, ZNF24, CCSER1, PCDHB6, ZBTB41, PIK3R4, MACIR, AMACR, ASH1L, SPRTN, POLR2M, KRAS, PSMD12, TMEM255A, PM20D2, MED14, RB1, GNA12, ZBED4, MTMR12, COL1A2, COL4A3, ITGAV, HEPN1, KHDRBS3, MAPT, SLC25A46, ZNF230, SELENOI, LRATD2, MIER1, PDP1, SCCPDH, GMCL1, ANTXR1, PUM2, ARFGEF2, SSR3, CNKSR3, FRS2, YOD1, GJA3, ZNF10, TMEM263, WDR47, RCAN2, LRRCC1, LRP11, RIOK3, FGF2, SPAG16, CENPS-CORT, UNC79, ATRN, KCNIP4, TTBK2, MYO5A, STEAP2, RGS4, TPM3, QKI, EEF1A1, RNF138, ZNF124, DDX3X, MATN3, ZNF804A, ARL3, ZNF770, TRPS1, ATMIN, TMEM168, CCDC73, PCDHA5, RIN2, CLEC16A, MYCT1, XPR1, RNF11, ZNF236, DYNLT5, BEND4, FGG, RSBN1, ADSS2, ATP2A1, DBF4, TRIM2, ARID2, ZNF217, S1PR3, CPNE4, DOK5, VPS26A, RRAGD, CNTN4, JAG1, ITGA4, RNF141, PRKAB2, TSHZ3, MAP2K4, VAPA, DACH1, ENPP5, SCN9A, ZNF503, HOMER1, ZBTB18, CYYR1, RANBP10, SLC4A10, USF3, KCNMA1, STIM2, LIN9, ERC1, SLC38A2, MIGA1, CAP2, STON1, KCTD18, IGFBP5, DNAAF6, SEC11C, N4BP2L1, GRB10, SLC35F3, SRR, PTER, IKZF2, CPEB4, KIT, B3GNT5, STAM2, ADAT2, TPRG1, TARDBP, DRC8, VGLL3, SOWAHC, MINAR1, WDR33, PTPRB, EXTL2, GPM6B, FOXJ3, LIG4, SMU1, TMEM200A, PLD5, LARP1, ARL6IP6, DSC3, DGKA, ZFP41, HECA, CDC50A, MOB3B, PANK1, PLEKHF2, ZNF711, ARHGEF3, UBE2D3, NAMPT, TMEM47, PTBP2, LPGAT1, PTPN11, NR2C2, RNF182, DMAC2L, ANKRD6, KATNAL1, RNF8, EGR3, ZNF652, KCNT2, CLTRN, KDSR, PRRX1, ZC3H15, POPDC1, YES1, SLC7A11, SLC25A44, AMFR, ZXDB, TOPBP1, JAZF1, GPD2, SGCD, PHTF2, FHDC1, NMNAT2, LYRM2, SH3BGRL2, ZNF587, BCL2, PAIP1, MFAP3L, CTTNBP2NL, LRRTM2, LYSMD3, SH3GLB1, AGO1, GNAI3, DCBLD2, FAM168B, ULK2, TNPO1, CTSS, GARNL3, CHKB, SHANK2, MKLN1, TMX1, CCSER2, SEMA3D, LCLAT1, NCKAP1, UFM1, MAPK6, PIK3C2A, TTC13, UBE2R2, SYS1, ARHGEF6, CMPK1, PDGFRA, GPRASP1, PIP4K2A, KCTD12, RIMKLA, ATP2B1, ALG9, TMEM209, CFL2, CYB5B, BNC2, CREB5, PCDHA8, SLC22A3, PFKFB2, EFR3A, EMSY, SMAD5, SLC25A24, MXI1, GPX8, BAGE, SEMA5A, PHC3, MEX3C, DCUN1D4, MAN1A2, TMEM215, MAD2L1, KBTBD8, DCAF10, SMG1, ZNF518A, EVI5, HNF4G, C3orf70, ZNF260, IQCH, HNMT, PCMTD1, MRAS, AFF1, CTDSPL, ETNK1, SLC23A2, CSTF3, MICU3, SPRY3, TTC39C, MDFIC, DNAJC16, C6orf120, FZD5, CRTAP, PAFAH1B1, PCGF3, FAM133A, CNOT12, ADAMTS6, PCDHA9, BTBD7, EIF5, ZBTB33, CFAP91, RUNX1T1, NAE1, GOLGA8G, MATCAP2, LPP, KAT6A, CDKN2AIP, NAPEPLD, FZD6, MYOT, PTP4A1, SYT11, SERP1, FUBP3, IER3IP1, NT5DC1, KBTBD11, ZNF148, LIN28B, TMCC1, NLGN1, PAPSS2, COL15A1, GCOM1, SP1, CDC34, PDLIM5, VCPIP1, TMEM237, FRMD4A, ACKR3, GOLGA8B, LIMCH1, GASK1B, HMGCS1, COL21A1, GOLGA3, BRD10, TENT5A, GPR158, TBX5, CYP4V2, NRCAM, CACYBP, PCDHA1, GALNT7, MAPK1, BACE1, EML4, GLCE, INHBA, SERBP1, TPR, TM2D2, RTKN2, GULP1, PIK3R3, KCNJ13, C5orf24, GPR85, KIAA0232, RASSF3, LYRM7, ZCCHC2, PTPRT, DCX, CD2AP, HOXC13, ARHGAP19, TRMT1L, SLC35D3, PCDH7, WDR89, APAF1, MIDN, KDELR2, C12orf76, ANKRD11, SCN3B, RCOR1, SLC16A1, OPHN1, ABCD2, SCAF11, RETREG1, KPNA4, SATB2, RFFL, OPALIN, SLC25A53, BDNF, CHRNE, BPNT2, DNAL1, HIPK1, SMARCA2, NRXN1, ARL1, TMOD1, UBLCP1, SCN2A, LIX1L, HS6ST3, ISL2, RAVER2, KAT2B, CLASP2, MYEF2, DLG2, RAP1GDS1, CERS6, SMC2, HTR7, DCAF8L1, NSF, INSR, PMS1, VPS50, ANTXR2, PRKACB, ARL15, TAOK1, NFIB, CREBBP, CACUL1, CCDC47, ZDHHC21, CHP1, TMEM59, XRN1, MBD6, CLEC2D, CREM, HELZ, ZNF654, EPN2, KCTD20, CHL1, ARPC3, SLC4A4, PRNP, REEP1, HIF1A, PRDX3, SGMS1, FAM117B, STAU2, CLCN4, RIMKLB, ASB14, GNPTAB, SLITRK1, TIMP3, SGTB, KCMF1, TIAM1, HDAC2, SLC2A13, AP2B1, RWDD4, CDC42SE1, PNMA2, RFX4, SELENOT, CLXN, SMAP2, YAP1, EIF5A2, ACVR1C, USP53, ERBB4, AFAP1, FLVCR1, CBL, KIF3A, USH2A, SIX4, ARHGAP31, ARHGAP11A, LRRC58, BTBD1, OLFML2B, CREBL2, RAB22A, KANSL1, ANKRD13C, CYCS, UBE2W, DGAT2L6, TEX15, CANX, MAOA, PPP1R15B, FIGN, BRWD1, DIO2, GNAI1, UBA6, GABRB3, FBXO30, TIGD6, ZNF333, HAUS6, WWC2, SGCB, PRKCI, RBM47, RICTOR, MRPS35, GK, DGKG, RYBP, CALN1, RGS20, PRKAA1, RALGAPB, PIK3AP1, CDON, ADAMTS18, PTPRD, PPAT, DNAJB1, CYP20A1, ARL6IP5, ADAMTS17, SEMA6A, HES1, MAP3K2, IL17RD, EXOC5, C2orf69, TRIM33, ST8SIA2, SHROOM4, MBTD1, DEPDC1, MMP16, PDXDC1, AKT3, MARCKS, SOCS5, GALNT13, CCNT2, AHCYL2, PNISR, ZFP14, AGPAT3, COLEC12, TACC1, DDX6, RAB33B, ABI2, ADIPOQ, FAM241A, MAK16, SCRN1, NMT2, RPL27A, DIAPH2, SLITRK2, CDK6, MSANTD4, MINPP1, COL13A1, DLGAP2, PTGIS, VANGL1, ETS1, VEZT, SEC14L1, SLC16A12, ZFP1, MICOS10, ITPRIPL2, MKX, AFF2, ZNF714, G6PC1, TFAM, CMTM4, CD44, GID8, H2AZ2, NUCLEOLIN, NTRK2, ZEB2, TFAP2C, GALK2, LGI2, CD59, FAM20B, MORC3, DHFR, AP1G1, GCNT1, KLHL24, SOCS6, AMD1, ATRX, ANKRD22, UBE2K, HDAC9, SLC1A3, MCMBP, ARID3A, NR4A3, SMAD4, PRKAA2, KCNA1, TMF1, SLC26A2, FAM76B, UBA2, DUS2, KDM6A, MAT2A, TET1, CPD, FAR1, SPOCK1, MTM1, GREM1, LEPROTL1, SPOCK2, SHOX, RBMY1A1, ZBTB44, SPATS2L, GDA, SH3RF1, UBE2D1, L2HGDH, RRM2B, CEP63, MYO6, ZNF106, MINDY2, FBXO28, F2R, FOXA1, TP53INP1, STK4, SEC62, ZCCHC14, ATXN1, ATG14, SOWAHA, IGSF3, CLINT1, WARS2, VASH2, FNBP1L, CLIP1, ZFYVE16, SNAP23, TPM1, SOX6, AZI2, ARMCX3, ST8SIA3, SLK, NAV2, FAM76A, LEPR, CPEB3, AMIGO2, SLC25A36, ST6GALNAC5, FSTL5, PPP1R12B, SAMTOR, UTP25, SCRN3, ANOS1, SLC12A2, PCDHA12, ERCC6L2, NANP, ZIC2, WDR82, WASL, CEP350, SRSF2, SLC17A8, CAMTA1, NAALADL2, PCDH11Y, SYT1, ZDHHC15, PLPPR5, RAP2A, KIF1B, SCML4, STX6, MIMS1, ACBD3, VRTN, GABRP, UCP3, MPP7, GPR180, CCDC6, GALNT1, BICRA, DST, LTN1, HNRNPU, CDC40, SEH1L, REEP3, SPMIP4, TSNAX, COX7B, RCHY1, PAPSS1, MAP9, FNIP1, PDPK1, PADI2, PPP2R3A, COL5A2, BTBD3, TBL1XR1, FOXJ2, ZDHHC6, MRPS25, NABP1, COL3A1, MMGT1, ZHX3, PCDHA2, ZFAND5, DTD2, PREPL, ZDHHC2, PDE12, CCDC74A, FCHSD2, GABRG2, BTBD9, ILF3, STAU1, PHACTR2, PRICKLE2, XIAP, ABHD2, AKAP19, CUX1, FAM13B, CYP2E1, CYP1B1, RPS6KB1, ACVR2A, TIMP2, TCEANC2, NIBAN1, ELAVL1, PDS5A, PRKAG2, PCNX1, GPM6A, NRK, SLC2A12, ALG10B, KPNA1, USP6, VEZF1, TMEM196, SRSF8, C1QTNF7, NFYA, LEF1, RNF128, AGTPBP1, SNX27, FNDC3B, PRKCA, NPY2R, PLEKHA1, OPRK1, ESR1, PCDH19, KLHL3, AKIRIN2, ITPRID2, EREG, DTL, BCLAF1, KLF5, PGCKA1, SMAD3, AQP9, NEDD4, ZC3H14, TRIM44, WEE1, NPAT, OSBPL3, REPS2, ITGB1, ARMCX2, PCGF5, CRIM1, PLXNA2, PTEN, YPEL2, ZBTB39, XRCC4, WRNIP1, SH2D1A, PDK1, PCNP, HNRNPA2B1, PDE5A, CHAMP1, MTF1, KLF12, DCP1A, PTGER2, CCDC93, CUX2, PCDH11X, IRF2BP2, USP31, KRTAP1-3, NCOA1, SMG7, TMTC2, ABL2, MECP2, TRMT5, ERI1, SRGAP3, LIMA1, PPP1CB, RO60, EIF4G3, TLL1, PLCXD3, ZHX1, GPRIN3, NSD2, CRLS1, SIAH1, CCDC88A, SLC30A7, LCA5, UBE4A, BTG2, MMS22L, GABPB1, CAB39, EHHADH, DNAJA2, JADE1, NCEH1, GAS7, OGT, PALM2AKAP2, CLASP1, ACYP2, CPPED1, EIF2AK3, RAB8B, NEBL, SIKE1, SLC39A10, SSTR1, GAS2, OTULIN, VPS13D, FGD6, KMT2C, GNS, TWSG1, FGA, PLSCR4, GOLGA8A, BIRC6, GSKIP, SYNPO2, ESRRG, PCOLCE2, SEL1L, STXBP1, TMEM132B, SRSF1, RAB11A, IGF2BP3, ITPR2, NKX2-2, UBE3A, FMNL3, TXNDC11, SMNDC1, ZKSCAN5, CBFB, NUDT11, PCMT1, ATRNL1, KLHL9, ETV1, BLCAP, ZNF112, CLVS1, PLOD2, INTS6, SLC4A5, OSGIN2, ANKFY1, PTGS2, ARL4A, TAB2, TRPC3, FOXP1, CDK5R1, ZNF706, MTX3, SPART, AEBP2, PPARGC1B, KLHDC1, WNT5A, ATP11A, IKZF1, GOLPH3, MN1, MAF, ADAMTS5, LMO3, LATS2, KDM4A, PCDHA6, BICRAL, MAP3K21, FOXK1, MAGT1, ZBTB11, ZNF250, PAQR8, ARMH3, CRH, GCLC, SLC24A4, ADAM19, PIK3CG, HSPA13, MAGI1, GABRB2, KIF21A, CCNL1, ZFAND3, KCNQ5, TRIM67, POLR3F, DDX3Y, PHF20L1, TSPAN13, ARL13B, LRRC4, PI15, STK26, ADCYAP1, BDH2, RAPGEF6, GEMIN2, MSRB3, PDZD2, PPM1B, NDUFA12, DIAPH3, PLGLB1, PDE4D, G3BP2, SLC30A4, SMC5, SEMA3C, ERBIN, CCND2, LIN28A, RBM46, CD164, TMED7, CDK12, GABPA, SMC1A, SUMO1, POLI, TAP2, RIMS3, BCAS3, SS18L1, SCAMP1, COBLL1, MTURN, MRTFB, EYA4, MTOR, KIAA0825, UBE2J1, GRIK3, HIGD2A, KY, CCDC141, RDH10, GK5, FKTN, PPP1R9A, SPTLC2, SSH2, RPGRIP1L, HIBCH, INSIG2, RNF2, COL10A1, CENPE, APC, METTL8, TTL, HTR1F, CYLD, LIN7A, TCF4, ANO6, DCP2, CTBP2, PELI2, TPST2, USP15, WIPF1, IREB2, LMAN1, POLR3G, TRAK2, RHOBTB1, ADCY1, ZFHX4, SPRY1, RGS5, PTPN21, NEK7, GNA13, GCN1, ITGB8, RUFY3, RAB14, SHROOM3, TMX3, LUZP2, ATP2C1, EEF1AKMT2, TFRC, TAB3, CDH6, LARP4, TLR7, GCLM, APPL1, PLCB1, EIF2S1, ATP5IF1, SORT1, LIFR, PMPCB, ARL5B, ABHD17B, SUZ12, TOMM20, SRP72, ZNF12, DLD, RCL1, EEA1, NECAB1, DMXL2, ECT2, SYT14, TFB2M, HTR2C, MOB1B, TOMM70, DTNA, GALNT4, TC2N, UPK1B, BDP1, NIPSNAP2, ACTBL2, ANKRD12, UBA1, ADRA1D, TNRC6A, CRISP3, MAP4, TRAPPC11, AJUBA, AFF4, PELI1, BCAT1, ARHGEF7, SENP5, DDX20, ALPK3, DBT, TRIM13, OSBPL8, FOXQ1, NANOS1, ST8SIA1, TMEM267, CALD1, PSIP1, SLC44A1, RAB23, CEP97, STRN3, ZNF577, NAA15, SLC71A1, NXT2, CDC42BPA, PEG10, XYLT1, ZNF664, MON2, KIAA1143, RECQL, ATM, ZBTB8A, ALCAM, ANGEL2, NPEPPS, BLOC1S6, CLTC, FGF7, PTGER3, ZNF644, SCGB2A1, EDEM3, SRSF3, SHPRH, JRKL, ZNF470, NEMF, DYRK2, UBR3, CNTN6, DENND4C, TGFBR1, RAB3IP, TFPI, NUS1, ATP2B4, NET1, H1-0, NFASC, VXN, DIP2B, COL11A1, UVRAG, RNF13, ZBTB40, BIVM, ARPP19, SLC22A23, PRKAR1A, NUP50, NR3C2, PCDHAC1, PRP4K, TUBA1A, ZFHX3, TOX, ZNF431, KCNJ2, BCL2L13, PGAP1, SPOCK3, NUDT4, ZDHHC20, TTC14, SPATA4, HACD3, TLL2, KIAA0408, OTUD4, GJA1, LIN7C, CDC14B, DEPDC7, ZIC4, CNTN3, NF1, OSTM1, ARF6, SDK1, SLC12A1, MLLT3, ACAP2, NAV1, PDGFD, SRGAP2, STARD3, IGF1R, PCDHA4, RPAIN, FMO2, PURB, CLOCK, WWC3, SLC25A14, ST8SIA4, MNT, SOCS4, CCDC149, HS2ST1, ENPP2, EDNRB, STK38L, APPBP2, ZBTB10, HECW2, CLIC2, NUFIP2, PCDHA7, ALS2, TMEM123, MIOS, SLC12A6, COL12A1, YTHDF3, SCGB2A2, HPCAL4, SOX30, RBPMS, SCLT1, CHM, VPS36, SUPT3H, RAB11FIP2, SLC35A3, RUFY2, SLC2A4RG, PDS5B, FOXN2, SPTY2D1, UNC5D, MED13L, PKNOX1, PCSK1, PODXL, CACNB4, LCOR, RPS6KA5, DENR, HMGB1, CSGALNACT2, SCD, PDCD6IP, CIAO1, ZC3H6, ZNF81, ABHD13, DENND5B, FGFR2, PTBP3, RCBTB1, CPSF6, BANK1, BTRC, SOX11, WDR37, CD28, SPTBN1, ZBTB21, ACSL4, PDSS2, AMER1, HACE1, ABCE1, RNF144B, HNRNPA3, MACC1, CCT6A, TSLIG3A, NCBP1, KRR1, LUC7L3, RALA, TMEM65, HNRNPC, UXS1, DSEL, CALU, MAPKAPK5, ELL2, PRKX, KIAA0513, SCG3, RAP2C, CTBS, JAM3, LRP6, PHLDA1, SEMA6D, WAC, OSBPL11, PCDH17, SKAP2, SREK1IP1, LSM8, MTMR6, RAPH1, RCOR3, DLAT, MTUS1, REXO2, SLC31A1, ADCY3, SIRAL2, SPIN4, TSPAN7, ATP7A, TET2, STX12, CALML4, ACVR2B, SOHLH2, ELK3, TMEM260, VCF1, MAP2, PRUNE2, CPED1, GNPNAT1, CCDC126, CSMD1, BCL2L11, UBASH3B, CHST3, SPRED1, MAB21L1, BACH1, CUL4A, NR3C1, CAV1, AKAP11, SWAP70, CA12, PLGLB2, CSNK1G1, TBC1D4, HS6ST2, FMR1, FAM107B, CDK7, LYPLA1, PYROXD1, WTAP, GOLGA6L9, CELF2, GOLT1B, MTMR3, ARMC1, SRRM4, RABEP1, SARM1, ADAM22, THEMIS, EFNB2, PAN3, NFKBIZ, WNT16, DMP1, HMGCLL1, YWHAB, SAXO6, NPNT, IGF2BP1, BHLHE22, RBM12, CHURC1, KATNBL1, MSH4, SLC1A1, PRKG1, TIA1, FAM8A1, SPCS2, NLGN4X, CNOT6L, CILK1, LRRTM3, CD24, FAS, PKN2, TTPAL, CDC42, ADAM9, ERC2, HJV, IPO8, MCL1, HEY2, SNX14, UBE2H, ARHGAP26, PRDM16, HNRNPDL, CNTNAP2, NOL4, POLR3E, NAA50, PCDHAC2, TSPAN2, PTPN20, AKAP6, ICA1L, PGR, FOXF1, AXIN2, DYRK1A, NAA25, CALM1, NIPA1, AHR, SETD7, SPDYA, LAMA4, PIKFYVE, TENT4B, STX17, OPCML, WDR44, TMTC3, UBE2I, RIOX2, ANKDD1A, ZFP91, DAZ4, CCDC186, DICER1, SP4, SPICE1, UBTD2, PCDHA3, HAPSTR1, E2F6, RBMY1E, NHS, ASCC3, EP300, HDX, IBA57, ELOVL2, THUMPD1, RBM33, DCAF7, RNF150, NEGR1, GRK3, MAEA, TRAPPC10, HCN1, TPD52, LGR4, NOX4, GID4, PHF6, RAP2B, TSC22D1, RELCH, PCDH18, STEAP4, EPHA4, PHF14, RBMY1D, XPO4, RING1, SLC9A2, TRMT9B, GATAD2B, MAP1B, XKR6, ANKRD50, GNG12, AGPAT5, PJA2, GLO1, HOOK1, MGAT4A, PPIP5K2, HBP1, NR2F2, FBN1, KITLG, DENND6A, TIGD7, CYB5A, OVOL2, TMBIM6, FAT4, ATP11B, STS, EXOC8, BTLA, MID1, HNRNPR, YTHDF1, CDKN2B, DPY19L4, SNX10, MAFK, RFX7, HSPA4L, BCKDHB, RPS6KA3, GNB4, CPEB2, FCHO2, SNX6, MIPOL1, CNR1, EDA, OTUD6B, CCDC117, MIB1, RAB1A, SRSF12, TENM1, OTUD7B, DNAJC27, FEM1C, LNPK, ZC3H11A, HBS1L, CALCR, B3GLCT, SNTB2, ATP6V0A2, NUP98, PRDM10, CLIP4, HIF1AN, ARHGAP5, GCNT2, AMMECR1, RGS7BP, PGM2L1, HCFC1, FSD1L, FBXW2, EGLN3, DAZL, NUFIP1, JPH1, TMTC1, SC5D, PXMP4, ENKUR, MITF, KLHL31, KCTD16, PDIK1L, ARRDC4, C17orf58, MBNL1, CFAP206, EEF1B2, COL4A4, PLEKHG1, RHOQ, KPNA6, GRIA3, EHBP1, GALNT3, THAP2, TMEM106B, IRAG1, GLIPR1, KDM7A, SNRK, SKIDA1, CEBPG, MYLK3, CA13, FBXO5, SLC5A8, LBR, FBXO48, LOX, ID1, PIK3R1, PAPOLG, FBXO9, JADE2, SMC3, C1orf21, PLEKHH1, CGGBP1, TMCO2, HSPA5, GIPC2, PSD3, HIVEP1, GFM1, FZD3, GZF1, REEP5, DRG2, TENT5C, PHLPP2, MAP3K20, GPCPD1, KCTD9, MBNL2, TRMT61B, MYO10, PCDHA13

Column: jciinsight-10-187172-s028.xlsx-Supplemental_Figure_6-Unnamed_8
Genes (66): DLGAP2, AFF1, C6orf89, CD28, MTMR3, KLF12, DLG2, BNC2, TNPO1, TRAK2, IBA57, VGLL3, CDK19, QKI, BEND4, PTPRT, ARHGEF12, YOD1, MRPS25, CDK14, ST8SIA3, IL17RD, PI15, RIMKLA, ZNF148, TRMT1L, FREM2, SLC4A4, SMC1A, CLEC2D, CYLD, LCOR, SMAD4, PSD3, OTULIN, PRKCA, LPL, MED1, NTRK2, CDK6, ZNF117, SNTB2, ETNK1, NFASC, ICA1L, ABI2, CHIC1, MSL2, NAV1, SMAD2, LARP4, TGOLN2, AFF4, HELZ, ARRDC4, ERBB4, AFF2, NFIB, SLC1A2, DCX, CMTM4, DNM3, LRP6, MOB1B, BCAT1, PGM2L1

Column: jciinsight-10-187172-s028.xlsx-Supplemental_Figure_13-Unnamed_2
Genes (167): CST6, LCN2, RASL11A, SULT4A1, MAB21L4, FN1, CCNI2, CD101, BCL2L2-PABPN1, NBEA, LENG9, MUC1, ACP5, GAS2, PDE9A, AQP3, THBS3, BMPER, CFAP96, TUBA1A, SPRR2E, SNURF, MRPL23, HOXB2, SERPINE1, C1QTNF6, DEPDC4, SLPI, WFDC2, ENPP4, MDFI, SPOCK3, ANOS1, GTF2IRD2B, SPRR3, CTSK, NEMP2, SYT17, WNT5A, GATM, NOX4, RFX2, S100P, CCDC150, STEAP4, NCCRP1, IL2RG, VSIG2, SCEL, VGLL1, IL33, SERPINA3, RHCG, ASB2, TMEM88, SPRR2F, CNTN3, SERPING1, FAP, SLC6A14, GLUD2, PODNL1, MATN3, POLN, PDPN, RBP1, BARX2, KLK7, U2AF1, ARHGEF4, IQCH, AGBL2, CTSO, VEPH1, DHRS9, NDN, RAET1L, GCNT3, MYBPHL, ENPP5, IKZF2, HOPX, CYP2J2, EPSTI1, CALML3, C7orf25, TMEM63C, COL6A1, NDUFC2-KCTD14, ZPLD1, ABO, ITGB6, ANGPTL4, COXFA4L2, EDA2R, MUC20, KLHDC9, TMEM232, L1CAM, PERM1, KRT13, NEDD8-MDP1, PDK4, IFNAR2, PLCD4, KLK10, NEBL, STC1, S100A9, HMCN1, UPK1B, STK32C, ADGRF1, CEACAM6, SPRR1B, PIERCE1, COX7A1, SCD5, RTL8B, ELF3, TGFBI, TNFSF10, CA9, PPFIA4, CRABP2, APLF, GDPD1, KANK4, CYP1A1, KLK6, NEURL1B, SYTL2, NNMT, GPR27, SAA4, S100A12, ACOX2, DHRS3, PRR15L, CEACAM5, STKLD1, CYP1B1, EGLN3, MEGF8, GLIPR2, CKB, SLC15A2, PLXNB3, ABHD14A-ACY1, BANK1, CYP24A1, TCN1, MUC4, KLK11, MLPH, ZNF737, PTGES, ABCG1, GRAMD1C, ADAM19, CA3, PLAAT4, PLCB1, TAGLN, ESPN, TIMP3, S100A8

Column: jciinsight-10-187172-s028.xlsx-Supplemental_Figure_13-Unnamed_5
Genes (317): LGALS9C, DNAJC18, ADRA1B, BNIPL, LHB, DNAH2, SERPINB4, ID3, KLC2, ACOX2, SHISA3, SPHK1, WNT10A, FKBP8, ZNF341, SRR, SPPL2B, FAM181A, KLRG2, GIPR, EGFL6, ITGB4, CTRL, PPP6R2, LMF1, NAA80, PADI1, SLC38A5, ALDH3B2, DLK2, C2CD4A, SLCO4C1, BCAM, FHL3, SHF, CD320, GSTM2, GSTT2B, ZNF862, CAPNS2, GLI4, RAB3A, TNFRSF25, PTP4A3, PFDN6, IL1R2, H3C11, MVK, HSF4, ARPC4-TTLL3, FBXO27, HVCN1, FETUB, RAET1E, NDUFS7, CFAP410, HRCT1, MSMB, WDR24, KLF7, CCNG2, AGR3, CDH23, LYPD5, DNASE1L1, DEGS2, FMO4, BCAS1, INKA1, FBXL15, SBF1, WNT2B, MLXIPL, NME3, FASN, GPATCH3, ABHD8, FAM20A, CCDC88B, GJB4, ACACB, GSTM4, ISOC2, FLRT2, SLC25A10, LYPD3, MAP2K7, PEAR1, FAM174C, TNFRSF6B, FGFR4, P2RY6, ADAMTSL4, PTPRS, CD177, KLK12, S1PR5, ZBTB45, ICAM4, DENND6B, ZNF385A, RAB27B, RHCG, CDHR1, CLEC4A, RAP1GAP, TNS2, NGFR, CDC42BPB, SACK1E, BCAR1, PPP6R1, STAG3, PSCA, MAPK15, AGPAT2, SPTBN2, EFNA3, NECAB3, SLC27A1, TRAF7, ADAMTS13, PLEKHN1, TTC39B, SF3A2, TRPC6, RTN2, ACSS2, P2RY2, CYP4F2, ABCA10, EPHB6, KRT16, USH1G, GMPPA, CLUH, PC, PRODH, HORMAD1, RAET1G, MATN3, VWA1, SPP1, INSL3, RBM38, ALOX15B, RALGDS, ENPP3, SLCO1B3-SLCO1B7, EVPLL, CALB1, STK32A, SLC14A1, CFAP144, FSCN1, NPFFR2, CRYBG2, KNOP1, TGM1, LY6D, WNK2, SERPINB3, UBTD1, HDAC10, ANKK1, DAPK3, TFEB, PNCK, GCHFR, SLC7A4, ERF, PRSS3, DUSP8, SNORC, CEBPA, HEXIM2, LGALS7, MYH11, THEM6, MUC5B, SSBP4, RAVER1, JMJD7-PLA2G4B, NUDT8, BARX2, LEMD1, SPATA1, NOXA1, TMEM54, METRN, KCP, UPK3BL1, PSKH1, ANO9, CROCC, ELMO3, CD164L2, SIGIRR, RPUSD1, GATD3, CYP3A5, LTBP4, SYT12, GREP1, B4GAT1, RNF126, SPATA31G1, ZNF501, SCD, ESRRA, VSIR, MED16, WDR81, PLEKHH3, PLAAT2, SYNC, IL33, SCIN, CAPS, EDAR, FBXW5, SUSD2, TLL2, NBEAL2, ALKBH7, SH3TC1, FLYWCH1, LRSAM1, NFATC4, GABRP, TYMP, GDPGP1, PLCD3, RARG, PIK3AP1, UNC5B, MCRIP2, RASAL1, EMILIN2, IFT140, PHLDA2, HSD11B1L, KRT14, STK11, PITPNM1, CXCL14, PHLDA3, SPHK2, ACADS, BTBD2, LLGL1, PYGB, ACADSB, SYT8, ECM1, ZNF251, GPC3, OTOP3, LAMA4, HAGHL, STEAP1B, RTN4R, ACSM3, CPTP, PLPPR2, ABHD12B, CIC, EVPL, UGT1A4, RAD9A, RYR1, CCL26, OBSCN, FMO3, CISD3, PLCE1, ANXA10, PI3, ZNF418, GNB1L, AQP5, C2orf92, STRN4, PHYHIP, UGT1A7, PLCD4, PTPRH, RAPGEF3, A2ML1, ALOX12, ZNF669, CLCA4, ADAMTSL3, MUCL1, NAGLU, USP49, LONRF3, GDPD2, ID1, LRCH4, STIM1, CAPN13, NOTCH2NLC, POLR2J3, NGEF, POU6F1, POC1B-GALNT4, TNNI2, S100A9, SBNO2, P2RY11, MIER2, NR2E3, ELAPOR1, PLEKHG5, LPAR5, C10orf95
